Paper: PMC8524881
Source: Rummagene, which extracts columns of genes from supplementary tables. Genes are given as human symbols even where the study used another organism, and not in the table's order.

Column: 12935_2021_2249_MOESM1_ESM.xlsx-Up_Pathway2Protein-Gene_name
Caption: in signalling pathways associated with the longevity of multiple species and endocytosis (Additional file **1**)  Additional file 1: Table 1. The description of KEGG pathway
Genes (9): C4BPA, C4BPB, CSF1R, F9, FGB, LMAN2, MAN1A1, TFRC, VWF

Column: 12935_2021_2249_MOESM1_ESM.xlsx-Down_Pathway2Protein-Gene_name
Caption: in signalling pathways associated with the longevity of multiple species and endocytosis (Additional file **1**)  Additional file 1: Table 1. The description of KEGG pathway
Genes (45): ACTB, ACTG2, ACTN1, ACTR2, ALDOA, ARHGDIA, ARHGDIB, CALM3, CAPZB, CFL1, DNAH8, ENO1, FERMT3, FLNA, GAPDH, GP5, GSTO1, HSPA6, HSPA8, ITGB3, LDHA, LUM, MDH1, MSN, NME2, P4HB, PARVB, PDIA3, PF4, PGK1, PKM, PNP, PPBP, PRDX6, SFN, SOD1, TALDO1, TMSB4X, TPI1, TPM2, TPM3, TPM4, TUBA4A, VCL, YWHAH

Column: 12935_2021_2249_MOESM1_ESM.xlsx-all_Pathway2Protein-Gene_name
Caption: in signalling pathways associated with the longevity of multiple species and endocytosis (Additional file **1**)  Additional file 1: Table 1. The description of KEGG pathway
Genes (48): ACTB, ACTG2, ACTN1, ACTR2, ALDOA, ARHGDIA, ARHGDIB, CALM3, CAPZB, CFL1, CSF1R, DNAH8, ENO1, FERMT3, FGB, FLNA, GAPDH, GP5, GSTO1, HSPA6, HSPA8, ITGB3, LBP, LDHA, LMAN2, LUM, MAN1A1, MDH1, MSN, NME2, P4HB, PDIA3, PF4, PGK1, PKM, PNP, PPBP, SOD1, TALDO1, TFRC, TMSB4X, TPI1, TPM2, TPM3, TPM4, TUBA4A, VCL, VWF

Column: 12935_2021_2249_MOESM3_ESM.xlsx-Q1_Pathway2Protein-Gene_name
Caption: upregulated proteins were associated with the platelet activation pathway in Q4. CSF1R, YWHAH and ITGB**3**  Additional file 3: Table 3. The description of clustering analysis
Genes (46): ACTB, ACTG2, ACTN1, ACTR2, ALDOA, ARHGDIA, ARHGDIB, CALM3, CAPZB, CFL1, COLEC11, DNAH8, ENO1, FERMT3, FLNA, GAPDH, GP5, GSTO1, HSPA8, ITGB3, MDH1, MSN, NME2, P4HB, PARK7, PARVB, PDIA3, PF4, PGK1, PKM, PNP, PPBP, PPIA, PSMA3, SELP, SFN, SOD1, TALDO1, TMSB4X, TPI1, TPM2, TPM3, TPM4, TUBA4A, VCL, YWHAH

Column: 12935_2021_2249_MOESM3_ESM.xlsx-Q3_Pathway2Protein-Gene_name
Caption: upregulated proteins were associated with the platelet activation pathway in Q4. CSF1R, YWHAH and ITGB**3**  Additional file 3: Table 3. The description of clustering analysis
Genes (7): C4BPA, C4BPB, CA1, CSF1R, F9, LCAT, PSAP

Column: 12935_2021_2249_MOESM3_ESM.xlsx-all_Pathway2Protein-Gene_name
Caption: upregulated proteins were associated with the platelet activation pathway in Q4. CSF1R, YWHAH and ITGB**3**  Additional file 3: Table 3. The description of clustering analysis
Genes (64): ACTB, ACTG2, ACTN1, ACTR2, ALDOA, ARHGDIA, ARHGDIB, C4BPA, C4BPB, CA1, CALM3, CAPZB, CFL1, COLEC11, CSF1R, DNAH8, ENO1, F9, FERMT3, FGB, FLNA, GAPDH, GP5, GSTO1, HBB, HSPA6, HSPA8, ITGB3, LBP, LCAT, LDHA, LMAN2, LUM, MAN1A1, MDH1, MSN, NME2, P4HB, PARK7, PARVB, PDIA3, PF4, PGK1, PKM, PNP, PPBP, PPIA, PSAP, PSMA3, PTGDS, SELP, SFN, SOD1, TALDO1, TFRC, TMSB4X, TPI1, TPM2, TPM3, TPM4, TUBA4A, VCL, VWF, YWHAH

Column: 12935_2021_2249_MOESM3_ESM.xlsx-Q4_Pathway2Protein-Gene_name
Caption: upregulated proteins were associated with the platelet activation pathway in Q4. CSF1R, YWHAH and ITGB**3**  Additional file 3: Table 3. The description of clustering analysis
Genes (8): FGB, HBB, LBP, LMAN2, MAN1A1, PTGDS, TFRC, VWF

Column: 12935_2021_2249_MOESM2_ESM.xlsx-Q1_Domain2Protein-Gene_name
Caption: To assess the domain structures, a bubble chart was constructed by Fisher’s exact test [log**2**]  Additional file 2: Table 2. The description of protein domains
Genes (34): ACTN1, ALDOA, ARHGDIA, ARHGDIB, CALM3, CFL1, COLEC11, COTL1, FERMT3, FLNA, GAPDH, GMFG, GSTO1, LASP1, MDH1, MSN, P4HB, PARVB, PDIA3, PDLIM1, PF4, PLEK, PPBP, PRDX6, S100A4, SELP, SFN, SH3BGRL, SH3BGRL3, SPARC, TAGLN2, TALDO1, TPI1, YWHAH

Column: 12935_2021_2249_MOESM2_ESM.xlsx-all_Domain2Protein-Gene_name
Caption: To assess the domain structures, a bubble chart was constructed by Fisher’s exact test [log**2**]  Additional file 2: Table 2. The description of protein domains
Genes (45): ACTN1, ALDOA, ARHGDIA, ARHGDIB, CALM3, CFL1, COTL1, CPQ, CSF1R, FERMT3, FGB, FGL1, FLNA, GAPDH, GMFG, GSTO1, HSPA6, HSPA8, LASP1, LDHA, MDH1, MSN, ORM1, ORM2, P4HB, PARVB, PDIA3, PDLIM1, PF4, PLEK, PPBP, PRDX6, PTGDS, S100A4, S100A6, SFN, SH3BGRL, SH3BGRL3, SPARC, TAGLN2, TALDO1, TFRC, TIE1, TPI1, YWHAH

Column: 12935_2021_2249_MOESM2_ESM.xlsx-Q4_Domain2Protein-Gene_name
Caption: To assess the domain structures, a bubble chart was constructed by Fisher’s exact test [log**2**]  Additional file 2: Table 2. The description of protein domains
Genes (7): CRP, FGB, FGL1, LMAN2, ORM1, ORM2, PTGDS
